Paper: PMC12147348
Gene lists read by software from the paper's tables and supplementary files (Rummagene). Names were converted to human gene symbols, whatever the organism studied; row order is not kept.

Column: 12916_2025_4162_MOESM1_ESM.docx-0-Target
Genes (7): IL7R, CD14, CD19, CD8A, CD4, NCAM1, PTPRC
